Paper: PMC10250044
Source: Rummagene, which extracts columns of genes from supplementary tables. Genes are given as human symbols even where the study used another organism, and not in the table's order.

Column: v1.xml-Table_1-Pathway
Genes (5): CTLA4, IL17A, IL1B, IL6, TNF
